Paper: PMC3861801
Gene lists read by software from the paper's tables and supplementary files (Rummagene). Names were converted to human gene symbols, whatever the organism studied; row order is not kept.

Column: srep03494.nxml--Unnamed_1
Caption: unfixed and formalin-fixed samples for genes such as PTEN, STK11, ERBB4, NF1 and ATM (**Table 2**)  List of other clinically relevant mutations detected in both unfixed and formalin-fixed samplesBRAFPTENSTK11ERBB4ATMNF1MAP2K1MAP3K5MAP3K9
Genes (6): BRAF, CDKN2A, EGFR, NF1, PTEN, TP53

Column: srep03494.nxml--Gene
Genes (9): ATM, BRAF, ERBB4, MAP2K1, MAP3K5, MAP3K9, NF1, PTEN, STK11
